Paper: PMC10721183
Gene lists read by software from the paper's tables and supplementary files (Rummagene). Names were converted to human gene symbols, whatever the organism studied; row order is not kept.

Column: pbio.3002402.s010.xlsx-Supplementary_Figure_3c-Genes_that_are_associated_with_transmembrane_transport_Supplementary_Figure_3c
Caption: S3B–S3D Fig and **S5 Table**  Genes associated with transmembrane transport, cytoskeletal reorganization, and tissue remodeling shown in the heatmaps on S3B, S3C and S3D Fig.(XLSX)  Click here for additional data file
Genes (70): ACSL6, ATP1A1, ATP1A2, ATP1B2, ATP2B2, ATP5MC3, ATP6V0E2, AZIN2, BMP4, CACNA1F, CACNA2D4, CACNB2, CCL3, CHD7, CLIC6, CNGA1, CNGB3, DBI, DMD, DRD4, EHD3, GSG1L, HAP1, HCN1, IRS2, KCNB1, KCNC1, KCNH1, KCNH2, KCNJ13, KCNJ14, KCNMA1, MAPK8IP2, MCU, MEF2C, NALF1, NHERF1, NOS1, OAZ2, PDE4B, PEX5L, PRKD1, RAPGEF3, RASGRF2, RGN, RNF207, RTN2, SCARB1, SCN8A, SFXN1, SLC16A1, SLC16A2, SLC16A8, SLC16A9, SLC17A7, SLC1A2, SLC22A8, SLC24A3, SLC2A1, SLC2A4, SLC43A2, SLC4A4, SLC4A5, SLC4A7, SLC4A8, SLC7A5, SVOP, TGFB2, TRPM7, YWHAE

Column: pbio.3002402.s010.xlsx-Supplementary_Figure_3d-Genes_that_are_associated_with_cytoskeletal_reorganization_that_are_mis-regulated_Supplementary_Figure_3d
Genes (109): ABR, AQP1, ARF6, ARHGAP17, ARHGEF15, ARL2, ATP8A2, BCL6, CALD1, CALR, CAMSAP1, CCDC39, CCL3, CDC42EP4, CENPA, CHMP2B, CLTC, CORO1C, CRK, CROCC, CRYAA, CRYAB, CSF1R, DCLK2, DICER1, DLG1, DOCK1, DOCK2, DOCK7, DPYSL3, DST, ELN, EPB41L2, ERMN, FSCN1, GAS7, GFAP, GPSM2, GSN, HCLS1, HSP90B1, INA, INPP5K, IQGAP2, IQSEC1, JAM3, KRT13, KRT4, KRT6A, LCP1, LIMA1, LIMCH1, LLGL1, LRP1, LSP1, MAP1B, MAP2, MAP4, MAP7, MAPRE1, MAPT, MEF2C, MKKS, NEFH, NEFL, NEFM, NF2, NHERF1, NIN, NUAK2, NUBP1, PACSIN1, PARVB, PAX6, PCLO, PFN1, PHACTR1, PRKCE, RAF1, RAPGEF3, RASA1, RBM14, RHOJ, RHOQ, RP1, RP1L1, SACK1H, SDCBP, SGK1, SLC16A1, SLIT2, SOD1, SORBS2, SOX9, SPAG1, SPIRE1, STARD9, STMN3, SYNE1, TGFB2, TLN2, TMSB4X, TPM1, TRIOBP, TRPM7, TUBA1B, TUBB, WIPF2, ZYX

Column: pbio.3002402.s010.xlsx-Supplementary_Figure_3e-Genes_that_are_associated_with_with_tissue_remodeling_Supplementary_Figure_3e
Genes (12): ABR, ACVR2B, B4GALT1, CSF1R, EPAS1, GJA1, IGFBP5, INPP4B, LRP5, MERTK, SEMA3C, VEGFA

Column: pbio.3002402.s007.xlsx-Sheet1-Comparison_of_differentially_expressed_RPE_signature_genes_between_Ift20null_Tyrp2-Cre_and_Ift20_Tyrp2-Cre_mice_at_P11_P29_and_3-months_of_age
Caption: Fig 3B and **S2 Table**  Comparison of differentially expressed RPE signature genes between Ift20null;Tyrp2-Cre and Ift20+/+;Tyrp2-Cre mice at P11, P29, and 3 months of age.(XLSX)  Click here for additional data file
Genes (162): ADAM9, ADCY9, AHR, AKIRIN1, ALDH1A3, ANKRD12, APLP1, ARL6IP1, ARMC9, ASAH1, ATF1, BCLAF1, BDH2, BEST1, BHLHE41, BMP4, CALU, CDH1, CDH3, CDO1, CHRNA3, CLCN4, COL8A2, COX15, CRIM1, CRX, CRYAB, CSPG5, CTBP2, CYP20A1, DAP3, DCT, DCUN1D4, DEGS1, DHPS, DIXDC1, DMXL1, DNAJB14, DUSP4, DZIP1, EFEMP1, EFHC1, EID1, ENPP2, FADS1, FGFR2, FOXD1, FRZB, GAS1, GEM, GJA1, GOLPH3L, GPM6B, GPNMB, GPR143, GRAMD2B, GULP1, HSP90B1, HSPA13, IFT74, IGF2BP2, IGFBP5, ITGAV, ITM2B, KIZ, KLHL21, KLHL24, LAMP2, LAPTM4B, LGALS8, LHX2, LIMCH1, LIN7C, LOXL1, LSR, MAB21L1, MANEA, MAP9, MBNL2, MED8, MET, MFAP3L, MPDZ, MPHOSPH9, MYRIP, NAV3, NDC80, NEDD4L, NHERF1, NOL8, NRIP1, NUDT4, OSTM1, PAK1IP1, PCYOX1, PDPN, PDZD8, PHACTR2, PITPNA, PKNOX2, PLAG1, PLCB4, PLOD2, PMEL, PRNP, PRRC2C, PSME4, PTCH1, PTGDS, PTPRG, RAB38, RBM34, RBP1, RDH11, RDH5, RHOBTB3, RNF13, RPE65, RRAGD, SCAMP1, SDC2, SEMA3C, SERPINF1, SFRP5, SGK3, SIL1, SIX3, SLC12A2, SLC16A1, SLC16A4, SLC24A1, SLC2A1, SLC39A6, SLC4A2, SLC6A15, SLC6A20, SLC6A6, SLC7A5, SMAD6, SMC3, SORBS2, SOSTDC1, SPAST, STAM2, SULF1, TAX1BP1, TFPI2, TIMP3, TRPM1, TTLL4, TTR, TVP23B, TYRP1, UBL3, USO1, USP34, UTP3, VEGFA, WASL, WWC2, WWTR1, ZNF19
